Source: Rummagene, which extracts columns of genes from supplementary tables. Genes are given as human symbols even where the study used another organism, and not in the table's order.

Genes (6): MYC NF1 PAX8 PTEN RB1 TP53
Column: fimmu-16-1556377.nxml-Table_2-Biomarker

Paper: PMC12075240
